Paper: PMC8915057
Gene lists read by software from the paper's tables and supplementary files (Rummagene). Names were converted to human gene symbols, whatever the organism studied; row order is not kept.

Column: polymers-14-01055.nxml--S_No
Caption: [22]. A total of seventeen formulations were developed as per the composition given in **Table 2**  Composition of different CEP-SNEDDs with their resultsF1F2F3F4F5F6F7F8F 9F10F11F12F13 *F14 *F15 *F16 *F17 *
Genes (9): ATP5PF, F10, F11, F12, F2, F3, F5, F7, F8
